Gene lists read by software from the paper's tables and supplementary files (Rummagene). Names were converted to human gene symbols, whatever the organism studied; row order is not kept.

Genes (58): CASP8, CD180, CD80, CD86, CHUK, CLEC4E, CSF3, CXCL10, CXCL8, EIF2AK2, ELK1, FOS, HMGB1, HRAS, HSPD1, IFNA1, IFNB1, IFNG, IKBKB, IL10, IL12A, IL1B, IL2, IL6, IRAK2, IRF3, JUN, LY86, LY96, MAP2K4, MAP3K1, MAP3K7, MAP4K4, MAPK8, MAPK8IP3, NFKB1, NFKBIA, NFRKB, NR2C2, PELI1, PPARA, PRKRA, REL, RELA, RIPK2, SARM1, TBK1, TLR1, TLR10, TLR2, TLR3, TLR7, TLR8, TLR9, TNF, TOLLIP, TRAF6, UBE2N
Column: diseases-03-00213.nxml--Symbol
Caption: the HepG2 control. Fifty-eight genes were upregulated 50-fold or more in HepG2-HBV core cells (**Table 1**)  Interferon- and cytokine-related genes upregulated by at least 50-fold in HepG2-HBV core cells analyzed using real-time RT-PCRCD180IL8IL6CLEC4ETLR10TLR8IFNGTLR2IL12AMAPK8LY96IFNB1TNFCHUKNFKB1TLR3IFNA1PRKRANFKBIANR2C2IL2ELK1TBK1LY86HMGB1TLR7IRF3RIPK2TOLLIPIKBKBIRAK2PELI1MAP3K7TRAF6RELCD86FOSMAP2K4CASP8EIF2AK2SARM1CSF3MAP4K4CXCL10UBE2NMAP3K1NFRKBHRASIL1BJUNIL10PPARACD80RELAMAPK8IP3HSPD1TLR1TLR9

Paper: PMC5548245
